Paper: PMC4426843 (part 3 of 10)
Gene lists read by software from the paper's tables and supplementary files (Rummagene). Names were converted to human gene symbols, whatever the organism studied; row order is not kept.

Column: supp_btv023_supplementary_table_3.xls-miRanda_Targets-Mizuguchi
Caption: Supplementary Data
Genes (2474): SLC2A12, CRAT, MAB21L1, PAPOLG, PEG10, DISC1, SEMA4A, BCL2L13, MTHFSD, DCAF11, NOL11, HES2, UNC5A, ONECUT2, AP1S2, SERPINA1, KIDINS220, SCP2, NAALADL1, SGPP2, SLC25A4, ATG2B, BBS1, PFN2, DAPK1, INA, MAVS, TMEM161B, HLF, GPC6, BTG4, AK4, SORCS3, SUFU, CORO2B, ZNF626, STAG1, LIN28A, GLP1R, TMEM165, CLSTN2, SLC13A1, KLF8, UBASH3B, ABCA2, NOX5, MACF1, PARVB, ABLIM3, TREM1, PPP1R12B, TMEM250, FRRS1L, FAM135B, NADSYN1, PPP1CC, SPTY2D1, LYST, JAZF1, CACNG8, FANCA, ARPP19, CUX1, FNDC3A, MAML2, SHMT2, KLC2, CTBS, FAAP24, ITPKB, RAB43, DCUN1D4, ARL3, GALNT15, DLEC1, TNRC6A, RBBP5, NSD3, GRM2, ST3GAL4, MIGA2, MEF2C, PLEKHF1, FOXJ3, PTTG1IP, TMED10, JADE2, PAG1, ZNF493, OTULIN, SUN1, MAP3K21, ATXN3, TAF8, SLC4A3, LCMT2, PRSS16, IGFBP1, FYRD1, GINS3, PZP, SLC60A2, CDON, CDS2, NOTCH2, FBXW7, PPP1R16B, TRIM24, RUNX3, MINK1, HEXA, PMEPA1, PACS1, SLC12A3, DCAF17, HSD17B7, MRTFA, ABCC4, MAP3K15, ABI2, DGCR6, NCKAP1L, TRAF4, TEAD2, STRADA, CAMK1, CTIF, TRNP1, TRPM1, KREMEN1, ARF3, TRAF3, UBE2W, MICAL3, EIF4EBP2, SFRP2, POC1B, FZR1, DMAC2L, TTBK1, IL6ST, PDIA3, SHROOM3, FOSL2, PTCD1, ATP1B2, PPARG, ZFYVE26, KCNC2, DIP2B, SEL1L, DLAT, RPS6KA3, LIG1, SNRPF, BSN, STAT3, KIF11, ALX4, LXN, ZRANB1, DIDO1, THRB, CAMKV, TUBGCP4, ITPR3, DENND1A, PML, REV3L, NMT1, JMY, EEF2K, CLTCL1, MFRP, ACSM2B, SLC25A36, ALDOA, SORCS1, RICTOR, LZTFL1, SFMBT2, PRKRIP1, SKI, SIRT7, SYVN1, CIRBP, ISLR, PHF21A, AGO1, NAA60, PARP9, NFAT5, GGA3, IFNGR2, ELOC, TBC1D2B, KLF14, AP1B1, CAMKK1, P4HA3, SMURF2, DEPDC5, HIVEP2, SETX, APPL1, AK7, ARHGAP31, GABRB2, VPS53, KIF6, OVOL1, LPIN2, MGAT3, ARHGAP5, CSNK1D, TRIM66, G6PC2, LTBP3, DDX19A, ADGB, PRICKLE2, CTSB, SEC31B, SEMA6A, CHST3, CCR7, PTPRG, CELF3, RECQL5, SPA17, LIMA1, CMPK2, YTHDC1, LPAR2, PRLR, CDHR5, TACR3, ADHFE1, KCTD10, TFE3, GLTP, WDR74, GORASP2, PDZD2, STEAP3, CEACAM6, WDR62, JPH1, PER2, ATG4B, GABBR1, XPNPEP3, SYNM, HEMK1, HNRNPUL1, ZDHHC2, EFNA5, ALG6, ARHGAP17, KMT5C, CRY2, KLHL25, DSCAM, DUSP8, RAB3B, ZBTB8A, KIF21B, GLIS2, BDNF, TAX1BP1, SPTLC2, RPL28, ZFP41, NF1, RPH3A, AFF3, EPHB6, SHROOM4, N4BP2L2, SLC12A5, GPR180, SNAP25, AKR1C1, ATP2B1, COG7, CRB1, KPNA6, MARK1, CEP43, CA12, NLRC5, ADAT1, ZNF142, FGFR1, KCTD21, MRPL21, PDGFRB, MMP16, KIN, RNF169, ZNF101, CNTN2, SMAD4, GPIHBP1, VASH2, GDF7, PCARE, RAPGEFL1, LASP1, MTCH2, DTNA, MARK4, SHPRH, ACOX1, SEMA5A, NUMBL, RBFOX2, LMO4, SLC13A2, LRRTM2, DRP2, PIP5K1C, PEX5L, HAUS6, CFAP221, SYNDIG1L, NUP43, LPIN3, ZNF793, SLC31A1, SIDT2, APC2, NUDT4, MAN2C1, RAP2B, EIF3G, SHMT1, NOL9, RAB22A, PAQR3, SLC35F1, CRHR1, ZBTB40, NCLN, IL17RD, SLC1A2, ACOT11, TMEM11, MR1, INPP4B, CDH6, UBN1, TUBGCP2, GPR157, DEDD2, ZNF211, SLC52A1, SNED1, RAD1, INTU, TRIM71, FRS2, FICD, IRAK2, SVIL, RNPS1, DUSP28, BAG5, ATL3, TRAPPC10, LTBP2, PLAGL1, TDRD6, RGS3, PIGP, GSTO2, PIK3CB, JADE1, FAIM2, MSI1, B3GALNT1, TGFBI, GLG1, ATRX, LGI4, DNM1L, UTP25, LGI3, DCAF5, CORO1B, LRRFIP1, MAP3K2, DNAJC5, ASPNAT, PLXDC2, SLC8A3, KCNJ6, CNNM2, TBCK, ARID5A, RABGAP1, CDK2, PPM1A, ZNF516, TCF7, CRYZL1, TIAL1, CNTNAP5, PLEKHG5, ZBTB9, REV1, LSS, TAPBP, BRWD1, ZNF589, CCBE1, CTNNA1, MBTD1, SAMM50, TIMP3, DRC4, CAST, SEMA3A, ASB1, TSPAN17, PKLR, IL2RB, TMEM108, ZFHX2, ZBTB8B, MARVELD3, RAET1L, ZNF324, LAS1L, ADPRH, GPAT4, GOLGB1, AIFM1, ATP8B4, RASSF8, ANKRD11, PRSS23, NUTF2, TBC1D25, CAPN8, SMYD5, PLCXD3, DIABLO, OCLN, TNFRSF8, NAPG, SLC9A1, DLX1, GRK1, CACFD1, GMNC, PDK1, DNHD1, RPUSD1, YAP1, CACNG1, SLC16A4, PIK3R1, LRRC55, LPIN1, FKBP14, TPPP, LGR4, GOLGA3, TKFC, ZNFX1, SCOC, PLEKHG2, RALGAPB, TRIM67, RAB5IF, DYRK2, TAOK1, FKBP11, TLR3, TBCD, DSC3, TUBGCP6, SMPD4, SLC2A13, LIMD1, GABPB2, DKK2, TAF5, MTHFR, RPS24, ERCC4, SIX4, MANEA, SARM1, CXADR, NPHP3, NISCH, CDA, FMN1, TBC1D16, TTF2, ELMO1, SLC17A4, WNT9B, ELF5, CALHM1, TSPYL4, FAAP100, SNX1, NAGPA, FKBP5, PAX8, FUT9, PRDM6, SH3GL1, CSRNP1, VPS37B, GNG2, FBXO10, THSD4, RNF38, CHRD, PKD2, TYW3, CCAR1, SERPINB9, GUCY1A2, CTNNA3, PSMD7, JMJD6, GNAQ, PIK3R6, ASH2L, SLC7A10, AGTRAP, GLCE, PREX2, VPS13B, MSL3, DYNLRB1, LARP6, THBD, PCSK5, FGF23, SAP30BP, GPRC5C, MBD5, NABP1, SMAD7, ERBB3, FLII, VPS36, KLF6, ARHGEF40, RECQL, ARID4B, ASTN1, ING3, CAP2, BEAN1, FZD6, CARM1, ARHGAP44, XRRA1, CD160, INTS2, MACC1, CCND3, DYNC2LI1, PIGS, SCN3A, WNT2B, FKBP1B, SLC31A2, PSMC3IP, PEX2, CMTR1, USP22, LYRM4, MEIS2, SART3, CHRM3, MET, ATG5, MRPL10, COMT, AQP3, GLS, NCAM2, TICRR, SPRR2G, ZFHX3, ALDH1L1, SH3BGRL3, FREM2, DUSP19, TFDP3, MIER2, HYOU1, PTPN23, ZFP1, GPD2, SEPTIN3, HCK, TSTD2, LY9, CTDNEP1, LRR1, LMAN2L, STRN, POLR2F, RAF1, SIRPG, ADGRB2, MLEC, TBC1D5, FAM135A, AMPD2, ZNF618, INSR, VPS13A, RABGAP1L, ARSK, PGAP1, LILRB3, HNF1A, CAND1, CNEP1R1, CTSC, TMEM109, PIEZO2, CSNK1A1, OBSCN, HMBOX1, PNPLA3, REL, VAMP2, PAPPA, COG5, ASIC1, SAMD8, PI4KB, VWA1, ZNF235, AK3, MMP8, EFNB2, MYPN, IRAK1BP1, ZNF483, NOVA1, ZNF773, FANCG, MARK2, STK38L, METTL2B, FNTA, IFT27, FBXO40, ARFGEF3, VDR, CCSAP, PHF12, ZNF778, GALK1, LMOD1, BCKDK, ESPL1, ACSL1, RNF152, RNF111, EVC, ITGA9, MAN2A2, STK25, PXDC1, LNPEP, AGO4, ANGPTL7, PLEKHG4, KCNA3, CLNK, KCNC3, TOB2, MTCL2, PHIP, LPXN, PAQR5, KCNK13, TFRC, NKIRAS2, DCUN1D3, PITPNC1, DCBLD2, PTGIS, ABCC8, CHRNB2, SLC1A4, MYH11, BTBD7, UQCRB, TAF1C, RAB11FIP1, PAFAH1B2, RALGPS1, KCNMB2, ARL10, ITGB2, ZNF791, CDH8, RNF213, FOXP3, TAB3, PARP15, GPN2, MRNIP, LAX1, SSPN, MAX, NUDT16, AGPS, PIGZ, SAMHD1, NSD2, ADARB1, ANK3, PTCH1, RPL3, ARHGEF9, USP38, HDAC1, ATRN, STX5, XBP1, GRIN3A, KCTD7, SIPA1L1, NDUFA9, INPP5K, MIB1, ARHGAP32, SLC10A7, SLC1A1, SSH3, B4GALT2, MARF1, MSL1, SPICE1, MTUS1, SARDH, TMED8, SH3PXD2B, MYRF, PPP1R3E, KCNA6, NLGN4Y, DLL1, SLC24A2, ZNF207, BCAR1, EPHA4, MAMDC4, ZMYM2, XIAP, PLAA, AP3S2, DCC, VTCN1, CNOT6, SORCS2, TMX3, MAPK13, MAZ, PROZ, KIF17, KCTD5, KSR1, ST8SIA3, PHF11, ILDR2, NUDT3, SLC7A1, CARD14, ZNF431, SSTR3, MESD, VHL, CFL2, NDE1, ANKDD1A, NPC1, PSD4, KDM2A, OSBPL9, PCDH1, ZBTB38, PIGB, TNNI1, MLLT3, UBE2D4, CDK5R1, GALNT16, LMNB2, CES3, NSD1, CYB561D1, TANC2, ZBTB47, PLEKHA3, CCL22, POU6F1, BMP8B, TFAP2B, KRT5, CAPN6, CNNM3, CD84, XPO6, GYS1, KSR2, SNX29, TGFBRAP1, HIF1AN, GMPPB, PLK4, CDYL2, ZNF367, ZNF341, ELAPOR1, KBTBD7, RHBG, TRAPPC2, BMS1, TSN, MAPKAP1, KANSL3, LILRA1, ITGA11, ATP2A2, PHC3, SF3B3, ABHD11, CNKSR3, CACNA1E, MIDEAS, ZFAT, OR2H1, ZDHHC15, PCMTD2, CSRNP3, UBE2J2, LRAT, B3GAT3, STRBP, LOXL4, AP4M1, CELF2, GPER1, DTNBP1, PLEKHA5, PRSS37, NCAPD3, PIEZO1, WBP2, SGK1, TUBD1, VIPR1, SLC16A5, SMC1A, CACNA1B, PCYT1A, RASAL2, ZNF451, SRCIN1, TEP1, PNRC2, APH1B, PTBP2, FRK, CTNND2, HSPA1L, SAP18, KNSTRN, CDIPT, GANAB, KCNN3, TIMM17B, CERS3, ALMS1, RNF144A, IREB2, TM2D1, UBR7, GNAZ, FAHD2A, LCT, ZNF593, MFAP4, ADM2, CBX6, XAF1, UNC119, WDR19, SLC25A26, ZSCAN22, TOM1L2, POU2F1, P3H2, ME3, KCNQ3, UCN2, MOCOS, DNAH14, ZNF512B, CENPP, ZSCAN2, TMC6, SPDYA, IGF1R, ADAM28, RRM2B, HK1, NAE1, CREB5, GNPDA1, ALDH1L2, MPLKIP, DDI2, MAPKBP1, ADK, GIT1, NUP210, SOD2, NDUFC2, PRSS21, RPGRIP1, POPDC1, ALX3, NOD1, RAB30, CPEB1, TRIM29, CHD3, MECP2, RERE, TSHZ2, TATDN2, SLC6A3, DGCR2, SPOCK2, TMTC3, NOP9, SFT2D2, TACC1, SYT1, SDR9C7, TBPL1, LITAF, HOXA13, SLC43A2, ANO10, ZNF623, PPP1R14D, SSBP2, LARP4, KCNJ5, ATM, DCTN4, RIMS3, EPCIP, PTPN21, SLC6A6, SCUBE1, ZNF248, SYNGR2, HPGD, CAPN10, SLC25A34, PVR, RPS6KL1, LCOR, CDH16, CREB1, ASB16, RGS7BP, NPAS3, RPAP2, CTDSPL, SOX11, LIN54, GPBP1, MYOCD, ZMIZ1, DIXDC1, SMAD5, ERCC1, FASLG, MINDY2, SLC8B1, PPM1L, IGSF1, CAMTA2, UNC80, TAMM41, ANKS1A, RTTN, SCML2, KCTD16, PSMD9, CEP290, PFKM, CHPT1, TSEN2, SPATA20, ALDH1A2, MAST4, CLDN18, LGR6, PRSS33, GHDC, NMUR1, CYP11B1, HTR2A, CYFIP2, ACE, ZNF10, PRKCQ, MOAP1, SLC39A3, RCAN3, CIB2, COLEC12, GFPT1, ABCG4, AHSA1, GAN, RAB3GAP1, KDM4C, ZNF107, BCL9L, KCNB1, SLC36A4, TGFBR3, LIFR, H2AJ, TEX14, PPARGC1B, ELOA, RET, IMMT, TXNDC8, HMGCS1, CDKN1C, PRDM4, RNF170, LCMT1, PPP2R5A, ACSM2A, EME2, MXD4, IPO9, ZEB1, POU6F2, PIK3R2, PDXK, PLEKHA8, LOXL3, P2RX6, ESS2, LHCGR, VPS4A, HMX2, PRKX, DDX19B, C6orf89, KLK13, GTPBP10, DHCR24, COL4A4, HGF, GPR55, FOXJ2, SLC36A2, IGF1, NCAM1, ZNF329, SLC7A8, DMRTC1B, SLC2A8, LUZP1, SH3TC1, POLE, EVI5, ATP6V0A2, JAG1, BICD1, CACNA1D, DLL4, SEMA4B, DSTYK, TRAFD1, PAK2, WDHD1, IFNAR2, PDLIM3, UHMK1, ZNF471, RAPH1, CUBN, IRAG1, SIRT6, DNAH3, IL17A, PPARA, EIF1AX, INF2, YPEL1, MMS19, HPS4, TMEM18, IL10RB, NR1I2, BORCS8, DDAH1, RIMS1, DLX3, ATF7, RFXAP, ORMDL3, NABP2, GAPT, SLC46A1, CACNA1C, SCN2A, EPB42, GSPT1, SLC7A2, GNPNAT1, ITGB8, TCL1A, NPEPPS, PDE11A, SLC38A12, DDO, PCBP4, NOS1, TP73, MYO5A, MBP, PPL, BRD2, RAC1, LMBR1L, TERT, RANBP10, ZNF445, CCDC40, KERA, ARSJ, RIN3, NPFFR1, ACER3, ST18, IGF2BP1, TMEM68, CCDC88C, TACR1, KIAA1217, FTO, RAB40B, RGS6, RASGRP2, PHETA1, SLITRK4, PFDN6, SCYL3, KCNK9, PDE7B, EVX1, TLX1, SRSF7, DUS1L, TMEM214, AGTPBP1, ZNF800, SLC67A2, PELI1, RASSF5, ZNF707, GPR26, SCARB1, ATXN1L, CDK6, IKBKE, CACNA2D2, MCF2L, ADD2, SLC26A2, CPZ, BRAT1, CDH23, KLF12, IL33R, MAP4, CYTH4, KCNMB4, ABHD12B, SLC5A3, FOXK2, NEDD4L, SLC35D1, EHD4, GABRA3, KCNMA1, KDM3A, VAC14, COG3, SLC6A19, MKLN1, FBN1, FGD3, SLC44A1, AXL, ERFE, ZNF780A, MGST3, CLMN, YWHAG, MYO6, STXBP2, ATG7, COX10, ZNF213, VGLL3, ZFP2, DNAJC24, CABS1, SLC60A1, MPPED1, TULP3, PTPN4, DLG3, DNAJC10, RNPC3, SLCO2A1, MAPDA, NFASC, OTUD7A, XYLB, EPPIN, MED19, SURF6, CHL1, THRA, ANKRD39, AMZ1, MAPK1, CDHR3, WIPF3, FPGT-TNNI3K, ASAP1, ZNF71, ZER1, STMN1, ZHX3, ECE1, ADAMTS10, ZFPM1, GPR78, EFNB3, NDUFB5, ANK2, NDUFAF6, CD28, SNX13, BIK, CLYBL, SLC7A11, MYO9B, NRK, KCNJ10, BMF, DICER1, TMED4, TP53INP1, ILRUN, TPM4, CES4A, EFNB1, PRMT2, PPFIBP2, HHIP, PTPN14, PRKCA, PHC1, NFATC4, ALDH3A2, SCNN1D, NFIX, IRF5, FOSB, KIF1C, TULP4, PAX7, CD96, MAN1A2, GPRC5A, NCR3, TRAPPC4, PLXNA4, EPB41, EMC3, MOK, PLCE1, SLCO3A1, BRWD3, PARP14, TRMT9B, HIF3A, SV2B, METAP1, ZNF536, PCDH19, CBLN1, SCN4A, ERGIC1, ZBED3, EVI5L, TLCD4, IL16, MDM4, OAZ2, B3GALT5, NAA38, PAPPA2, INO80C, PAQR7, CHMP3, SEMA4F, AHI1, FMO2, TNPO1, PCGF3, SCN1A, COLGALT1, NEK11, RASA4B, GABRG3, RNF40, PTGES2, LIMCH1, UBIAD1, HPSE2, GFAP, IKZF2, ERN2, CD320, TK1, STK36, COMMD7, TCF24, MCIDAS, UNC5D, LONRF2, SPRED1, VSX1, RFX8, CSAD, GPATCH8, SLC6A17, U2SURP, GIPR, DAGLA, ZNF395, CMKLR1, GOLPH3L, ALS2CL, EIF4E3, ZNF286A, SEMA4C, ADH5, CDH13, EXT1, PALM2AKAP2, C5orf63, IGFBP6, OPRK1, WWC1, MTPAP, RECK, OSBPL7, SUMF2, CD38, ENAH, TIMM22, SLC16A10, ITSN1, PRND, STARD8, SLC41A1, RRP1B, DGKZ, KDSR, THOC5, RASSF2, PRPF39, ASXL3, YDJC, COL9A1, KCNT1, ERLIN1, SYT14, SULT1B1, STK24, MIEF1, KIR2DS1, ANKLE1, ATP8A1, USP34, ORC4, RADIL, ZMYND10, RAP1GAP, ATRIP, SGPP1, CREG2, NAP1L5, GNG12, MGAT4A, MMAB, HSPA14, ZNF774, PLPP5, ZHX2, MYCN, ZNF827, OPRL1, PAM, POLR3H, NRIP3, TMEFF1, PTCHD1, ZMAT3, ABCD1, SPECC1L, CNTNAP2, CPLX2, BACH2, NPRL2, NUDT18, FEM1B, PGAM1, GAB1, SDK2, ACTR2, CASP2, MALSU1, CNR1, NCMAP, LMBR1, AAK1, FMNL3, FES, BEST1, SF3B1, SGSH, RP2, PAQR8, WIPF2, ZBTB44, CYBRD1, CELSR3, SHISA9, MTX3, QTRT2, IST1, KLK10, DBNL, SUPT6H, UNC119B, MRPS11, DLGAP2, MBD1, BAZ2A, H4C8, UPP2, AKAP5, GPAM, GALNT10, ICMT, STT3B, PDCD2, ATG2A, CHD5, MEGF9, CD300C, CTCFL, NID1, TNFRSF19, RTN4, KMT2A, PPAT, PLP1, NME3, AMER1, CCSER2, SLC39A8, GOLGA2, EPB41L5, OCRL, NFIA, SYS1, RPS3, EHD3, RUNX2, KIF1B, MED12L, METTL9, ZDHHC17, GRHL3, SOCS2, BDKRB2, ANKRD30B, RASA4, ZNF502, TBKBP1, ANKRD33, EFNA1, ANO4, EFTUD2, UHRF2, HID1, RAB40C, ADGRF3, KLRK1, CYTH1, FBXO21, SLC30A6, ADAMTS17, CAMK4, APLNR, MRPS25, LGALS16, CAPN14, SNTG2, MAP1B, FGD4, MSRB3, MVB12B, NUAK2, RSAD2, F8, SOX13, RHOBTB3, TBR1, CCNG2, NTNG2, CLDN1, GK5, C1GALT1, BSPRY, DCX, ANO1, SPSB4, GREM2, PPP1R13B, ZNF430, THSD7A, SLC39A13, ADGRD1, SEC16A, FABP3, OVCH1, USP6, APC, EME1, GPR132, ERBB2, PKNOX1, PAH, NOTCH1, ZDHHC21, SLC45A3, ZNF208, PTPRD, C6orf120, ST8SIA1, NPEPL1, ZBTB39, GPM6B, INHBA, ZBTB43, DSG2, ERGIC2, HOXC12, MYORG, RASA1, ZBTB41, SLC8A1, FABP1, UGT3A1, PGM1, SYT9, KIRREL1, LAMA4, RYR1, KCNAB2, GALNT3, PLA2G12A, KCNN4, TIAM1, WNK2, ATP6AP1, ARHGAP4, MED29, FARP2, PANK2, CBFA2T3, ACSL4, SPATA18, TFCP2L1, AFF2, SLC35E4, TMEM106B, SOX6, APH1A, BCCIP, AMZ2, NECTIN1, SLC25A45, MYCL, REST, PIKFYVE, INSM2, ATXN7L3, PNMA3, NDUFS7, ZNF875, PIGQ, COL25A1, SLC25A44, CDKN1B, SIDT1, ANKRD13C, VCL, AKT3, SFTPA2, LRRK1, ZSCAN32, NFAM1, SFXN1, CYP46A1, MARCKSL1, URI1, GLI3, PSMA2, NFIC, PXDN, DGKH, CCDC6, NCKAP1, ZNF285, ATXN7, DBT, CNKSR2, ENAM, KRT82, ZDHHC8, UBE3D, ABCC5, DNAH2, FOXO3, ADCY2, QPRT, TNFSF11, MED28, SYNDIG1, TNRC6B, SEMA4G, MAPT, TCF4, OGFOD1, TRIOBP, SCN2B, RBMXL1, ARHGEF7, KANSL2, PALB2, SLC25A19, NAPEPLD, SSR1, G3BP1, CNOT2, TRPM4, ZNF497, SLC23A3, TAX1BP3, LAMC3, FRMD5, CCL1, LPCAT3, RPUSD3, VAPA, MACROD2, KDM1B, EEF1AKMT2, CNOT12, SORBS1, BIRC3, XRCC2, SLC25A38, TNFRSF10D, KLHL42, WARS2, RAI14, CAMLG, PRXL2B, NEDD9, DLG2, CIITA, ICAM1, RAB21, RDX, AP1G1, RPS6KB2, KLF13, LHPP, CYFIP1, NDUFB8, MED26, TSC22D2, PRTFDC1, MPP2, PLEK, PPHLN1, GFOD1, CD99L2, JMJD7-PLA2G4B, TOR1A, SOX17, SYNPO, CNOT6L, NR3C1, PAIP2B, SOX7, ZNF512, RASA2, RNF130, RAPGEF5, ACTR3C, GPATCH2, RGR, BCL11B, NEU1, NAT10, TPD52L2, LPCAT1, FAM53B, AR, ANAPC4, FGD2, SREBF2, IL6R, ARHGAP35, DOCK3, ANKRD17, BRCC3, TRIM11, SKP1, IRAK4, ULBP2, LYPD3, ZNF480, PURB, SATB1, ITGAL, OPA3, OPRM1, ZNF488, DOK7, ZNF154, AIRE, COPS7B, SYDE1, RAB6B, PRRG3, NUDT11, HLX, A1CF, TRDMT1, NEXMIF, SCUBE3, LATS1, API5, XRN1, SNAP29, H4C5, ZNF662, FOXG1, TBL1XR1, QRSL1, TNS2, MRPL52, SELENBP1, ALAD, ZNF423, GRIA4, ANTXR1, GNB1L, WTIP, CD47, DNAJB1, SNAP91, EAF1, FKTN, MOBP, F9, SLC22A23, IRX4, ZNF709, ZNF398, NAA50, TSR1, PEX26, HHIPL1, RPTOR, VEGFA, PPIL2, USP54, XYLT1, ADAMTS6, JOSD2, DCTN3, KLHL21, SLIT3, ATP5MJ, BMPR1B, SKP2, STAMBP, PRX, PRICKLE4, PDHA1, OLR1, SPOCK1, LGALS8, GRHL2, PDE4A, OTUD3, L3MBTL1, CMTM4, PGAM4, TRIM10, SRC, WNT9A, ITGA8, ZNF43, PTPRB, H6PD, FLNA, BPNT2, HIP1R, FOXI2, RIPK1, ZNF518B, CHRNA7, PYGO1, FBXL22, IKZF4, DYNLL2, VTI1B, DST, MBD3, HECW2, PLCL1, ETF1, BTBD9, POGLUT3, MZT1, ATP6V1A, LILRB1, PROX1, LONP2, GALNT6, SLCO5A1, ST6GALNAC1, TBC1D13, ABCF2, TEKT1, AP2B1, FGF7, CDK18, ERMN, MTMR9, MFSD12, MNT, ASXL2, SEPTIN7, ZNF641, CNTROB, PEAR1, TTYH1, PLEKHA1, GABRA2, AASDH, SCN3B, IMPG1, SRGAP3, RBP5, AFF1, DCP1B, CLOCK, DACH2, RAD18, NF2, DRG1, MALT1, DNAJC16, LLGL2, SBK1, MMP25, SMARCE1, GRID2IP, AKAP12, STMN3, APBB2, SGCD, AGO2, ELL2, NOD2, TRAPPC6A, LBX2, SIRT5, ATP5F1E, PLAG1, GJB3, BCORL1, TOM1, PLCB1, DAG1, GMPS, TTC7A, DDX11, SLC25A53, ADCK1, MAP6, ZNF500, CDH1, RNF123, AMOTL1, ZKSCAN1, PEAK1, AHRR, AGO3, SEC22A, PRRT2, RORA, RABEP1, FGD6, SOX4, RSPO1, CCNYL1, EIF2AK1, DDX17, HEBP1, PPP2R2D, DFFB, RHOJ, TM4SF1, ATR, CHST10, KRT83, PGM2L1, ZNF513, ZNF746, TRIM68, YOD1, GRIN2B, TBL2, DAP3, ENTPD1, SAR1B, DFFA, ASB14, TSPAN2, GATAD2B, SREK1, HIC2, LARS2, CD226, ELFN2, TBC1D22A, HNRNPU, ZNF7, TGFA, SUPT7L, TENM4, ATG9A, PTPN18, NTRK2, DMPK, FOSL1, CTNNBIP1, ERC1, SCARF1, IKBKG, TH, SSX2IP, RBM38, CSDC2, RC3H1, ZNF304, THBS1, PDXDC1, GXYLT1, OARD1, PSD3, RIC8B, ENPP1, KCNK3, EIF2AK2, KCNJ2, DUOX2, GADL1, CECR2, AGFG2, GNPTG, POLR3D, METTL8, PANK3, APIP, AP3M2, ARHGEF12, RNF6, LRP4, COL26A1, DPYSL4, SLC22A6, KCNV1, CAMK2A, SNX6, LNPK, RASGEF1C, SAR1A, CLCN5, GSK3B, PSKH1, KNDC1, PUM2, GP5, AKAP13, OAS2, CBL, PTGR3, SGSM2, ZBTB37, AHCYL2, PIDD1, PLA2G2D, COX16, IFNA5, MYLK, ADGRE2, OAS3, ISY1, FSTL3, CYP4F3, PAX5, TTC28, HS3ST3B1, ZDHHC16, TNKS, RGS5, STK35, RPS6KA4, ARSB, RASGEF1B, MID1IP1, TBX2, SVEP1, TOX2, FBXL5, NEMF, TBC1D30, TFDP1, PLG, PTK6, PTPN3, IPO4, KCNC1, HPSE, DUSP3, HSPB6, SWAP70, TNFSF15, PAK3, ELMOD1, BMP1, DACT2, RGMB, CEP192, B3GALNT2, HCN3, SMPD1, IL9R, ZNF275, DGKE, CLIC4, SLC7A14, TARS1, RAB3IP, CALCOCO1, GPR107, RNF216, ACVR2B, TFDP2, TTL, AKAP7, IQGAP2, AXIN2, BEST2, RBL1, POMT2, SLC35E1, STK32A, FLVCR2, DRD2, TMX4, RAB11FIP4, KCNC4, ADAM11, ADGRL3, TAGAP, HDAC2, ZBTB25, PDE7A, SOAT1, GALT, RDH13, ZSCAN29, DIO1, USP31, QSOX1, CFLAR, USP49, ARID1A, UBE2D2, MEX3C, G2E3, ZBTB35, DENND2A, SMARCA5, USP28, NREP, ITGB3, HOXB9, PGRMC2, LMX1B, ICAM3, ADAM33, ABR, PRP4K, BNC2, HMGCLL1, NEGR1, VIL1, GFER, PRKG1, B3GNT4, HRK, BRIP1, ITIH5, HMGA2, SEC63, NCOA1, TTLL3, TSC1, ROCK2, ACADSB, DECR2, SZT2, CABLES1, RIMS4, OXNAD1, GTF2A1, HIPK2, PLA2G2F, UST, MTMR1, LHX4, TBC1D2, SOCS5, SH3BP2, IKZF3, PLA2G6, IFT70A, CXCR2, SLC9A8, CWC27, SRXN1, FRAT1, TGM2, FOXI1, PARVA, FBXW8, KIT, CTBP1, CACNB1, OSBPL10, KCND3, SEMA4D, TECPR2, GALNT12, RBM45, RAB11A, ATG13, USP45, IKZF1, ATP5F1A, SEC22C, LGALS9, ZNF551, ARFGEF1, STC1, POLK, ALS2, PTPRU, RAP1GAP2, OLFML2A, SULT4A1, OSGIN2, CSNK1G1, HIPK3, XCR1, KRIT1, PRAF2, RAG1, TUFT1, ZSCAN30, TNR, CCS, UGGT1, PPP2R5C, DPP4, THPO, COL4A2, AQP4, ATAD2, LCORL, LETM1, EMP2, MBOAT7, PFKFB4, CNTN6, ATP10B, ZBTB46, SYNRG, ADIPOR2, FGF14, BCAN, EIF4G1, TMPRSS4, ZNHIT6, ZNF16, SLC36A1, XPC, IRF4, HRH3, SATB2, NDST1, UBE2V1, TTLL7, MOGS, NKTR, DDR2, CELF5, GMFB, RAB35, ADGRG2, TRAP1, MON2, GRK3, PPIP5K2, ARFGEF2, ZNF670, FAM107A, ATP9A, SLC38A1, ST8SIA4, SYNGR1, PPP1R3B, PRKCB, RTKN2, PDGFRA, ARHGAP1, NIBAN1, CELF1, PLEKHA2, EIF4E, ZBTB21, NOS1AP, ACBD5, ZIC5, NRN1, MTF1, LYSMD4, ATP1A4, ADAM12, ADCY1, RPP25, RBM28, CPEB3, LPP, SUZ12, TNS4, MAPK11, LAT2, MYRIP, KDM8, BCR, PAXIP1, SLC35F6, ZXDA, CACNA1G, DMRTC1, ST6GALNAC4, SH3PXD2A, JAK3, EXPH5, PIK3C3, IYD, DSG1, B3GAT1, PLA2G15, DLGAP4, CNOT3, GRSF1, MAP3K13, MAGOHB, CSNK2A2, KANK2, SIGLEC1, ZNF844, XIRP1, NTN4, GRAP2, PRKCE, BMPR2, SLC11A2, ICOSLG, NDFIP2, STX7, IQGAP1, PFKFB2, VWC2, P2RX7, MID1, TGIF2, PTDSS2, RIT1, KLRD1, SIX5, ULK1, SBSPON, MIER3, SRSF10, PDE8B, B3GAT2, PPP2R3A, FOXP1, ALDH16A1, SLC13A5, ANXA5, ADAMTS13, PTAFR, FOXN3, SLC1A3, ZDHHC22, D2HGDH, CD68, UQCC2, SOX5, RBPJ, THEM5, EPG5, CCN5, CLIC1, RBM15B, DR1, RNF217, RFX1, OSBPL2, SIK2, FOXO1, RAD9A, AMER2, DIAPH1, LCP2, UBE2I, TWIST2, DMGDH, TMOD2, SMARCC2, FBXW10B, FPR1, PREB, TGM1, CFAP68, ARFGAP1, HERC2, CLCN6, ATP13A3, CREBRF, SPIRE1, ATMIN, SLC4A11, NTRK3, MEGF6, DOCK5, OBSL1, HNF4A, ETNK1, TMEM184A, TRIM62, ABHD2, FHOD1, MTO1, SRSF11, NCDN, TRAF7, PPAN-P2RY11, VANGL1, NEURL1B, TAF6L, NAV1, TEKT2, TOP3B, IRAK3, HOOK3, SEC61A1, RIMKLA, RSPO4, STARD3, TBX19, BPI, UCK1, MPND, ADAM19, STX6, HNMT, MASP1, KCNG1, PPP2R5D, GRK6, ABL2, HSD17B4, LRWD1, TESPA1, ATP6V1C1, FLOT2, RPS6KB1, SLC75A1, ADAMDEC1, ZNF621, GBP1, MAP9, PFKL, PLEKHG4B, MCU, GABRE, FYCO1, MGAT5, ARHGAP30, SLITRK3

Column: supp_btv023_supplementary_table_3.xls-miRanda_Targets-Soh
Caption: Supplementary Data
Genes (826): CEP43, RCAN1, PAG1, AJAP1, DGKI, CYP2U1, LHX1, PABPN1, FAHD1, VPS35, REV3L, AMOTL1, FNDC3A, STOX2, CDHR3, MTMR10, SFMBT1, DNAJC16, CD80, ZNF451, ZFX, LRP6, SGCD, TRPA1, UBN1, HNF4G, DENND2B, PEX26, PODXL, DIP2C, SOD2, PLCE1, ARL10, NR6A1, PREX2, TASP1, CYCS, FTO, MAP3K13, NCKAP1, SLC36A4, CLOCK, TTF2, CELF4, ADAM28, ELL2, HMGA2, PANK3, MTR, USP6, SCN1A, USP22, AFF1, IP6K3, NUP58, RNF115, TARS1, CEP78, SCN8A, AAK1, MPPED1, CLVS2, SNX6, TENT4B, CLN8, TNFRSF10B, LPP, SLC24A2, FZD3, BMP8B, CCNE2, DRAXIN, MTSS1, FMN1, SNX27, PDE12, ELMOD2, CSGALNACT1, ADGRE2, DLGAP2, TEAD1, MEGF10, PPFIBP1, ALB, ARFGEF3, GSPT1, ZBTB34, PTPN4, HDAC9, FAT3, ARIH1, SSBP2, GALNT7, DAAM1, CCNT2, GAB1, SIX1, PTCHD1, MAPK1, HTR1F, AGO4, TRIM13, GCSAM, ATAD2, SEPTIN7, EPHA5, AFAP1L2, HOXD8, RORA, PPP1R3B, TNFRSF10D, UBASH3A, PTPN20, ZNF791, TP63, ORC2, ZNF354C, CDH11, MEX3B, EYA3, TMEM33, NRIP1, CNR1, DCUN1D3, GBP5, GIGYF1, IL6ST, TLL2, FUT9, SLC5A3, SOX4, ZBTB6, ZNF678, PTK7, GAPVD1, CNNM2, TOR4A, MNT, MTCL3, ZIK1, UNC13A, IFT70A, SKP1, BDNF, PDZK1, SLC25A16, STK17B, SCML2, SCAMP1, COL6A6, MMS22L, BRD7, CA8, G3BP1, RABL6, TECPR1, PMPCB, PTGER3, PHF20, KLF12, PHTF2, NABP1, CCDC170, PDE7A, EPHA7, ICMT, KMT2E, ACER3, CFL2, DIXDC1, AFF4, TMEM106B, DENND1B, IPCEF1, RBM26, PLAG1, GLCE, PAK4, KLF13, ZNF605, ZNF677, SNX16, RSF1, MYO9A, BMI1, KLF9, FXR1, GNAI2, MKRN3, SAMD8, RASA1, ONECUT2, ZNF507, GALNT6, BNC2, ZNF248, ERLIN1, RPAP2, SLC20A1, ST8SIA1, MAF, GNPDA2, DESI2, PPP1R2, TANC2, SLC35D1, CNIH3, PTGDR, FBXW7, STAG2, FREM1, TWF1, CPEB4, BRWD3, AFF3, ACTR3, SORBS1, TFPI2, PLCXD3, ITGAD, CILK1, ANKRA2, SLC25A36, CALM1, LHX9, CADM2, EPHA3, TAOK1, SLC25A37, HTT, MFAP3, DDX46, LSM3, KCNJ12, SNX33, PSTK, NEXMIF, TBL1XR1, ZNF517, RIMKLA, PITPNB, PEG10, BICD1, DDI2, AK4, RTKN2, VENTX, TFCP2, TRIM32, ZCCHC2, NUDT5, E2F3, PIGM, AGO1, SACS, NEURL1B, MPZL3, INPP4A, DOCK5, DCUN1D4, CDC50A, CAMK2N1, HNRNPA3, PPP1CC, U2SURP, MLXIP, MAGI3, GALNT3, CELSR3, NPAP1, PCDH10, MAP4K4, SPART, GPCPD1, MDFIC, NOVA1, CECR2, NAIP, RBMX, FOXH1, RAD23B, MICB, PER2, GMPS, CHMP4B, DPYSL2, AIDA, TACC1, MAP6, ABL2, ITSN2, CDCA8, KIDINS220, HLF, TRIM71, RGPD5, BRWD1, PRLR, MICAL3, FLVCR2, INO80D, RNF8, CUL4B, A1CF, USP49, TARS3, C19orf12, RAB22A, TIA1, REEP3, HEMK2, TBX5, PKNOX1, CHRM3, HOOK3, PYGO1, IKZF2, ZNF566, ZNF585B, AGPS, LAMA1, PSD3, TEX15, ZNF780B, RNGTT, ARL5B, SLC35A3, DR1, ITGA6, PLAGL2, HDAC8, ABCC5, HECW1, ATF3, SLC7A2, SFI1, BTBD9, RALGPS2, CHST3, PDE4D, RANBP10, FBN1, PDS5A, PUM1, SLC44A1, KCNJ6, RAPH1, KLF14, USO1, COXFA4, SPRY3, PRKAA2, PPP1R12B, KSR1, IRS2, RHD, SPICE1, SNRNP48, SMARCC2, ROR1, ZNF37A, TRAPPC10, NAV1, STRN, TRIM67, PPIP5K2, AASDH, PRUNE2, LIMS1, ZNF585A, MAP3K7, C1S, TRMT9B, PIP4K2A, LIFR, SV2C, SUPT3H, NCBP1, SLC2A3, PROX1, NLN, GUCY1A1, SYNCRIP, DCTN4, FRMPD4, SERPINE1, MED29, STKLD1, RBM39, SRCIN1, KSR2, SCN2A, VANGL2, PGM2L1, INTU, NFIB, GRIN2B, SLC41A2, TNFSF15, PTBP2, MRPL35, ARL4A, HACE1, ADAMTS6, GJD2, NFAT5, RPL37, BAG4, MSH6, PHC3, ESCO2, DGKH, CCNF, ZNF449, SETD7, CNOT6, PLXNC1, ACTR3C, SLCO2B1, UBXN4, SUB1, MTREX, STK10, UBE2J1, EXTL2, KCNC2, IREB2, MECP2, PCMTD2, GABRA2, STK35, SLC6A3, YY2, TNKS, SH3PXD2A, UBR3, LMBR1, ZPBP2, RASGRF2, SLC39A10, COG6, PNMA1, SEC22A, MEIS1, SEPSECS, ZNF552, CYLD, PAK1, SNX1, UNC80, XPO4, B3GNT5, HERC2, CLMN, ORC4, PRTG, RNASEH1, ZNRF1, AMOTL2, KCTD8, NR5A2, LIN28B, IBA57, PDS5B, NEK1, RUNX2, ABCB11, HTR4, PALLD, STX7, PLEKHA3, ATL3, KCTD16, SEPTIN3, DSTN, ACAP2, REEP1, ABCA5, IBTK, PPIL4, EYS, SKIL, CPNE3, DYNLT3, PYROXD1, IFNAR2, PAQR3, GXYLT1, AKAP10, APBA1, SRSF10, H6PD, SLC7A11, ELOVL2, B4GALT6, MBL2, POLR2D, SP4, SLC35A5, ENTPD1, EIF4E3, ETV3, GIGYF2, PPIG, BTBD7, ACTC1, ME1, ZIC1, VWC2, FBXO32, GDF10, LMBR1L, MALT1, MOB1A, VPS33A, CDK14, CTBS, ZFP28, AGO3, SCML1, CRMP1, SFXN1, GTF2A1, DGKE, RBM15B, B3GALT5, HIF1AN, USP37, SMNDC1, SPCS3, SIM1, DNAJC3, OTUD4, RLIM, PSMA2, STXBP5L, DCUN1D1, SLC35B4, WDR33, ZNF462, POLI, PGR, TNRC6C, BNIP2, SENP1, CPEB3, AUNIP, ZBTB41, NSD2, ZDHHC21, SPTLC3, TP53INP1, LMO3, SLC6A15, LDHA, PSMA5, IRAK1BP1, USP45, TNRC6A, FBXO17, CD99, RXFP1, GLI2, SLC35C1, MZT1, MTCL2, PPEF2, ZBTB44, NOTCH2, HIPK3, CREBBP, ST8SIA4, TREML2, STAT5B, SNX10, HYCC1, GOLGA4, SMAD2, YWHAZ, ZNF148, ELOVL6, POLR3E, SLC9A8, CTNNA3, EPN2, KLHL20, AVL9, ITGB3, SLMAP, RFX3, EEA1, CXCL9, CTSC, CNOT9, TRPM3, ZNF182, PAFAH1B2, ICOSLG, PIGA, GALNT1, SPTLC2, ZCCHC14, ALDH6A1, OSBPL8, RASGEF1B, SRGAP3, PPARGC1B, CACNB2, PLEKHA8, MIEF1, FBXO11, PTP4A1, NEDD4, SEC24A, PNPT1, GOLGA5, GPSM2, ZNF680, WDR19, ZNF207, RIMBP2, GART, MAP3K2, KIF1B, MYH11, MYOZ2, PAX3, CARF, PCDH17, PGAP1, SLC2A14, SIK3, SH3RF2, GM2A, SLFN5, NLGN1, ESR2, SETD2, RGPD6, WDR82, SNAI1, NEIL2, ARSJ, DNM3, SLC30A4, DBT, ETFBKMT, TENM3, MYO5B, ZC3HAV1, COL5A2, SPA17, POM121C, SNAPC3, PAK3, FLVCR1, PHF2, TUSC3, EDIL3, RASGRP3, TAB3, CLCC1, ARHGAP26, ATP8A1, RCHY1, KMT2C, ENOX2, CENPF, MIER3, HBS1L, LNPEP, LIN28A, GPX3, TNFRSF19, LRMDA, EIF2AK2, NAP1L2, STS, ADAM12, TMEFF1, AKAP6, STXBP6, SRGAP1, TNRC6B, ZNF491, PTPN14, RC3H1, KREMEN1, STX16, NPFFR1, ATRN, EPB41, ZFAND5, LONRF2, RIPK1, CNKSR2, CUL3, GCC2, SLC7A6, SEC14L3, PPHLN1, ANKRD30B, UGT1A8, C1QTNF7, PLIN1, ADGRL3, GABRA1, RNF149, KPNA3, SLC36A1, MIB1, LCLAT1, TENM1, CLSTN2, SHROOM3, DOC2A, YOD1, EMC4, ALG10B, ZNF197, YLPM1, CPSF6, MEF2D, FOXG1, TNFSF8, CYB5B, MAPK8, UBE2I, FRMD6, YAF2, DOK5, BNIP3L, ZBTB40, NRDE2, KDM3A, DSTYK, CACNB4, FYRD1, TTLL7, VAT1L, USP14, BHLHE40, ARL6, CNOT6L, DZIP1L, STIM2, ATXN1, PTGFRN, TTYH3, MTDH, POLE, EED, PALM2AKAP2, HSPH1, LHX8, FYCO1, COL25A1, DLD, NAPG, XYLT1, ZXDA, ZNF594, SUPT7L, QKI, NKTR, NIPA1, RAB15, CCNY, USF1, TRNT1, RALGAPA2, CHST2, MEIOB, ZNF770, DIABLO, LCORL, SCAI, ARHGEF7, VPS26B, CORO1C, KLF5, GAN, RAPGEF2, EIF5, RNF138, RPA1, MAP9, SLC30A8, RGS17, NSD1, UGT2A3, TRMT13, NECAP1, MSI2, SSR3, LPGAT1, FKTN, HPS4, HIPK2, LIMCH1, SUGT1, MPV17L, PRDM1, FRK, ADCY1, LIPG, ATG2B, GADL1, DHX36, CSRNP3, PHIP, ZNF610, ELOVL5, TRAF3, PLPPR4, NFYB, MAP7D3, PXK, ZC3H6, GPR75-ASB3, EVX2, CXCL12, SLC38A4, BCL9, DCP2, AP3S2
